Paper: PMC10018159
Gene lists read by software from the paper's tables and supplementary files (Rummagene). Names were converted to human gene symbols, whatever the organism studied; row order is not kept.

Column: Table_1.xlsx-Sheet2-Unnamed_1
Caption: the pathway of interest, and a detailed list of pathway genes was provided in **Table S1**  Click here for additional data file
Genes (556): SCARB1, IL13RA2, IFNA13, ADORA2A, IL1RAPL2, SAP30, IL17RB, CCNG2, JUN, PGAM2, SERPINE1, BMP3, PRDX5, CCR5, DPYSL4, HLA-DQB1, HLA-B, GZMB, CAV1, IL12RB2, CCL7, TGM2, TNFRSF6B, IFNE, TNFRSF10D, TNFAIP3, TNFRSF1A, PIM1, TNFRSF19, RETNLB, IL18BP, TAP1, CA12, CSF1, BTNL2, IL23R, GPI, F3, LDHA, HLA-DRB1, EFNA3, CCN5, EDN2, CCR9, B2M, AKAP12, IRF1, CD244, GBE1, CCL15, BMP8A, OAS3, TNFRSF10A, IFNL3, IL22RA1, TPO, IL33, IL12A, TIPE2, CCL13, IL18R1, CDKN1C, AIM2, IL11, GCNT2, CCL28, BLNK, PGF, MYH9, CCL23, CD58, HLA-DMA, TNFRSF13C, PNRC1, MT1E, CD48, KLF6, FOXO3, HDLBP, ICAM1, CD40, FOSL2, CDKN1A, B3GALT6, HACL2, VSIR, IFNAR1, IDS, BGN, GPC4, HLA-DQB2, HLA-G, MX1, IL17REL, HSPA5, TNFRSF11A, CITED2, PYGM, KDM3A, DCN, IL33R, IL12RB1, KDELR3, DDIT3, PKP1, PLA2G2D, ALDOB, CHST2, CXCR3, BMP10, KLF7, IL23A, HLA-E, ILF3, PRKCA, GALK1, ENO1, BMP15, KIR3DL1, IL36B, CXCL9, CCN2, STC1, CCL5, ZFP36, SDC4, PTGES, JMJD6, TNFAIP8, LAIR1, IL20RA, CXCL1, PFKL, GZMA, SIAH2, IFITM3, CCL3L1, IL31RA, IFNA16, HFE, TGFBI, CP, PPFIA4, PPARGC1A, IL24, GCK, CCR6, ACKR3, CX3CL1, IGFBP1, CX3CR1, NOX1, ATF3, TGFB1, PFKFB3, HAVCR2, EPOR, TNFRSF13B, TNFSF12-TNFSF13, CCL11, IL17RE, CXCR4, IL16, INHA, PLAC8, TNFSF13B, IFNA5, IL10, SULT2B1, EFNA1, RORA, TNFSF18, TPD52, ICOS, KLHL24, NDST2, NR3C1, TIGIT, SELP, SELENBP1, CD44, CSF3R, SLC25A1, CD80, PTGS2, PDK1, ALDOC, GPR146, HLA-DQA1, ITGA2, TNFRSF11B, XCL1, TNFSF11, MAP3K1, IL32, IL15, CSF2, CSF2RA, TLR2, CXCR5, S100A4, CXCL16, HLA-DRA, CCL4, IFNA7, IL21R, CXCL11, ETS1, GAPDH, HLA-F, IL17D, RRAGD, IL2RA, IFNW1, PDGFB, ENO2, TIPE3, ERO1A, CD70, TGFB1I1, FBP1, IL6ST, CXCR1, VHL, CCL20, IL36A, CCRL2, CCN1, IL17B, VIM, IRS2, CCL22, IL5, CD28, IL20, P4HA2, IL26, IFNGR1, LDHC, PKLR, CAVIN3, IL1RAPL1, IL17RA, IFIT3, NEDD4L, IFNA2, EGFR, TNFRSF8, CXCL13, ENO3, CD226, CD2, HLA-DPA1, CCL8, BTG1, HLA-DPB1, CD160, CCL3L3, CD27, IL17RD, HLA-DRB5, VEGFA, CD14, IL7R, IL5RA, ILDR1, CXCL8, IFNA8, CSF2RB, IFIT2, TGFBRAP1, CD200, IFNA17, TGFBR1, BMP7, TPI1, TGFB2, IL2, REL, AHR, HK2, IL27RA, GPC1, BMP4, CXCL2, CSF1R, BMP2K, BCAN, IL7, CD19, FAM162A, MIF, IL20RB, PLAUR, STC2, PLIN2, DDX4, CD8B, ANGPTL4, LARGE1, IFNGR2, ICOSLG, PLA2G2A, IL25, IL2RB, NECTIN3, CSF3, IL1B, CCL16, HOXB9, CCL4L1, CCL1, IDO2, TNFRSF21, IL1R2, HLA-C, IL3, HK1, GPC3, GNLY, TNFSF14, IL21, CXCL6, NRP1, CXCL12, IL37, CXCR6, NDST1, TNFAIP6, TMIGD2, STBD1, SRPX, IL36R, CCR3, FOS, IFNLR1, CCR4, CXCL3, TNFSF4, IFNAR2, STAT1, IL17F, IL2RG, IL18, PDCD1, IRF7, TIPARP, IL4, TGFBR3, IFNK, IFNA1, CCL26, CCL18, CDKN1B, IL36RN, NOCT, CD276, CXCL5, P4HA1, PDK3, TGFA, DUSP1, IL1RAP, SLC2A1, TIPE1, PDCD1LG2, TNFRSF10B, IL6R, TNFRSF9, CXCL14, IL10RA, GYS1, BST2, IL4I1, TNFSF12, DDIT4, EPO, CD274, LXN, ERRFI1, RBPJ, IL19, CCR10, TKTL1, BNIP3L, IFNB1, MMP7, BMPR2, CXCR2, ISG20, IER3, GRHPR, SLC6A6, XCL2, SDC2, ISG15, CXCL10, SDC3, BMPER, TIRAP, TNF, B4GALNT2, MAFF, TPBG, HLA-DQA2, VLDLR, BMP2, IL11RA, CCR8, IL1A, TNFSF8, NDRG1, TGFB3, HLA-A, PPP1R15A, HEXA, CCR2, ILKAP, PFKP, RSAD2, ALDOA, TNFRSF14, CCL27, WSB1, NCAN, IL1R1, CCR1, IL27, LOX, DTNA, TNFRSF4, IL1RN, IL36G, IL4R, ADM, LALBA, CSRP2, HLA-DMB, IFNG, CCL14, ANXA1, TBX21, PCK1, GAPDHS, BHLHE40, OAS1, IL13RA1, ILF2, VTCN1, IL6, BRS3, CCL21, IL18RAP, ANXA2, CCND1, OAS2, CASP6, IFNL1, TNFRSF12A, CAVIN1, CD86, PGK1, TNFRSF18, HLA-DOB, SLC2A3, CD40LG, ADORA2B, TGFBR2, IFNA4, ZNF292, CCL2, NFIL3, CCL24, PGM1, IFNA10, MT2A, PPARG, TPST2, BTLA, TNFRSF10C, ILK, TNFAIP1, EXT1, SLAMF1, IDO1, CCR7, TMEM45A, PRF1, IFNA14, HHLA2, TNFSF9, BCL2, GAA, IL13, IL34, SLC37A4, IFIT1, IL38, BMPR1B, CCL17, TNFSF10, HAS1, TES, ANKZF1, UGP2, PGM2, TNFRSF1B, AMPD3, HMOX1, IL15RA, HS3ST1, LGALS9, MXI1, SLC2A5, IL17C, IL12B, BMP8B, IL17RC, PLAT, GLRX, IL10RB, LGMN, CCL25, HLA-DOA, TNFSF15, CXCL17, BMP1, IL22, PAM, BMP6, CCL3, AK4, IL3RA, CD200R1, ILDR2, IFNA21, NAGK, IFNL2, PHKG1, BMP5, CHST3, ATP7A, MX2, TNFRSF17, PPP1R3C, TNFRSF25, BMPR1A, IL9R, COL5A1, LAG3, TNFSF13, IL22RA2, CTLA4, XPNPEP1, KIF5A, IGFBP3

Column: Table_1.xlsx-Sheet2-Unnamed_4
Caption: the pathway of interest, and a detailed list of pathway genes was provided in **Table S1**  Click here for additional data file
Genes (129): TP53, ANXA1, CD226, CCL19, HSP90B1, CCL21, IL2, ICOSLG, TNFRSF18, ITGB2, HSPA9, IFNA8, MICB, CD2, CD40LG, HSPA5, TLR8, TNFRSF4, TLR2, CD58, IFNA7, KLRK1, NT5C, CCL4, CCR5, RAET1E, KLF2, CD27, PRF1, IFNA4, SLAMF9, TLR9, TNFRSF25, HAVCR1, IFNA10, SLAMF1, TNFRSF14, IFNA6, HSPA6, STAT1, CD28, TLR6, HSPA1A, MICA, TGFB1, RAET1G, CSF1, IFNA14, HSPA12A, HSPA2, TIMD4, IFNA2, IFNA13, TNFSF14, MAGEA4, CD70, TLR1, IFNB1, TNFSF15, HSP90AB1, IL12B, CX3CL1, ICOS, BIRC5, TNFRSF9, SLAMF6, KLRC1, IFNA17, CCL5, CCL3, IFNE, CXCL10, HSPA13, HSPA8, CXCL11, GZMB, IRF5, PDIA3, TLR7, TAP1, CRTAM, IL12A, TNF, TLR3, TNFSF18, CXCR3, CALR, IL10, IFNA21, CD247, CCL2, CADM1, HSP90AA1, CCL20, TNFSF9, TLR4, TNFSF4, B2M, TLR10, HSPA12B, CD3G, IL1A, HLA-A, CXCL13, CXCR5, HSPA1B, MDM2, SLAMF8, SLAMF7, CD3D, TLR5, HSPA14, TNFRSF8, CD3E, TNFSF8, CXCL16, IL1B, IFNA1, CCR7, CD40, KLRF1, IFNA16, CXCL9, HSPA4, HMGB1, IFNA5, CD48, IFNW1, IFNG
